Gene lists read by software from the paper's tables and supplementary files (Rummagene). Names were converted to human gene symbols, whatever the organism studied; row order is not kept.

Genes (161): FABP5, FADS3, GPD2, SLC25A10, PFAS, PGLS, IMPDH1, SPTLC1, ATP1B1, FDFT1, GPI, UMPS, HSD17B12, GPCPD1, TXNRD2, PNP, ADSL, SC5D, MSMO1, PTDSS1, SLC2A13, IVD, FADS1, CDS2, DHCR24, TKT, SLC22A4, GK5, IMPDH2, SLC5A11, SELENOI, SORD, KDSR, SLC25A20, PPP1R3C, SPTLC2, SLC20A1, CHKA, ACADM, CMPK1, ABHD12, SLC25A3, ACACB, GMPS, CRAT, ATP1A1, CDIPT, H6PD, SGMS2, CA2, ALDOA, SGMS1, TYMS, ADSS1, XYLB, SLC22A5, RPIA, ACOX3, CA5A, SLC20A2, GYS1, HADHA, SLC37A1, SOAT1, RPE, PKM, BCAT1, SLC26A6, HMGCS1, PMVK, MCCC2, CDS1, CPT1A, SCD5, CEPT1, RRM1, MVK, UGP2, DHFR, DGAT1, GAPDH, SHMT1, FADS2, FASN, ATIC, CROT, DHODH, DHCR7, PGM1, TM7SF2, HMGCR, CHKB, SLC27A4, TXNRD1, RRM2, CYP51A1, CMPK2, CHPT1, CA9, PPAT, HAO1, HAO2, DHFR2, PCYT2, ACADSB, ACAT1, TPI1, LBR, GGPS1, GUK1, AUH, MCCC1, MVD, GART, TNRC6B, SQLE, RRM2B, PGM2, CPT1C, AKR1A1, PCYT1A, HSD17B7, GPD1L, LDHB, CAD, ECHS1, KHK, PPP1R3B, MTHFD1, ACOX1, ISYNA1, DTYMK, CTPS1, PGD, ACAA1, GNPAT, GPAM, GALT, LSS, TALDO1, SLC25A29, DEGS1, ACAD9, CAT, SCD, FDPS, GPAT4, SLC27A3, ACAT2, FAXDC2, PISD, BCKDHB, PGS1, TECR, EHHADH, IDI1, FH, CRLS1, HSD17B4, PAICS, ADSS2
Column: Table_3.XLSX-IPC298-Genes
Caption: to these two GEMs including Betweenness Centrality, Closeness Centrality, Eccentricity Centrality and Degree (Table **S3**)  CERES, EScores and all other topological parameters calculated for cell line specific GEMs  Click here for additional data file

Genes (174): SLC25A3, TNRC6B, GPAT3, DEGS1, CBS, ADSS1, CDIPT, CTPS1, CRLS1, XYLB, MVK, H6PD, MCCC1, MCCC2, FADS1, GART, ACAA1, PMVK, ACADM, PPAT, ECHS1, CMPK1, SLC20A1, CAT, RRM1, FADS3, TXNRD2, KHK, MTHFR, FADS2, PFAS, ALDH18A1, OAT, SLC25A20, GGPS1, SPTLC1, HSD17B12, LDHB, ADSL, CROT, GMPS, PNP, IMPDH2, BCAT2, FH, LBR, PCYT2, ABHD6, FASN, TALDO1, SOAT1, SLC25A29, MAT2A, HADHA, DGAT2, SELENOI, SC5D, SLC20A2, PTDSS1, GPI, RPE, PGM1, CHKA, HSD17B7, GUK1, UGP2, ABHD12, GPAM, ACOX3, CPT1A, ATP1A1, SLC26A6, GYS1, HAO2, DTYMK, DHODH, DGAT1, ACAT2, ACAD9, PAICS, PPP1R3C, SQLE, TM7SF2, ISYNA1, SPTLC2, TECR, SLC25A15, TKT, PGM2, EHHADH, RPIA, ACER2, CPT1B, IMPDH1, AKR1A1, CTH, CHKB, DHCR7, CRAT, CDS2, GPAT4, IDI1, ACADSB, PTDSS2, SORD, GNPAT, MAT2B, ALDH4A1, MSMO1, CYP51A1, RRM2B, ASAH1, ACAT1, ALDOA, PGLS, GK5, KDSR, TPI1, TYMS, SGMS2, FDPS, GAPDH, PISD, SCD5, SGMS1, SLC2A13, PEMT, CEPT1, ATP1B1, PGS1, PGD, TXNRD1, SCD, GALT, MTHFD1, CHPT1, SHMT1, SLC22A4, SPHK1, BCKDHB, ATIC, AUH, SGPL1, DHFR2, MGLL, IVD, ACACB, PCYT1A, SLC22A5, HMGCR, MTR, GPD1L, DHFR, CA2, CAD, HMGCS1, GPD2, MVD, DHCR24, SLC25A10, ABCA1, CA12, SPHK2, CMPK2, RRM2, UMPS, SDSL, LSS, HAO1, PPP1R3B, FDFT1, PKM, ADSS2, ACOX1
Column: Table_3.XLSX-NCIH1299-Genes

Paper: PMC6173058
